Paper: PMC4840236
Gene lists read by software from the paper's tables and supplementary files (Rummagene). Names were converted to human gene symbols, whatever the organism studied; row order is not kept.

Column: icb201593x1.docx-1-
Caption: Click here for additional data file
Genes (6): HLA-C, HLA-B, HLA-A, HLA-DRB1, HLA-DQB1, HLA-DPB1
